Paper: PMC13566758
Gene lists read by software from the paper's tables and supplementary files (Rummagene). Names were converted to human gene symbols, whatever the organism studied; row order is not kept.

Column: v1.xml-Table_1-Gene
Genes (8): FMR1, KCNT1, MECP2, SCN2A, SCN8A, SHANK3, SYNGAP1, UBE3A
